Gene lists read by software from the paper's tables and supplementary files (Rummagene). Names were converted to human gene symbols, whatever the organism studied; row order is not kept.

Genes (52): TNXB, COL5A1, ADAM15, COL4A2, MMP28, MMP23B, COL9A2, RCN3, COL6A3, P3H4, COL5A2, TGFB2, DPT, COL1A1, PLOD1, ADAMTS14, ERRFI1, CTSK, BMP4, SERPINH1, PDGFRB, FURIN, P3H2, FMOD, VIM, COL15A1, ADAMTS2, COL5A3, LOXL2, COL3A1, ID1, MFAP4, COL16A1, P4HA2, MRC2, TGFB1, COL8A1, CYGB, FAP, UCN, COL1A2, CREB3L1, TNS2, COL6A1, COL4A1, IL6, MMP2, PLOD3, LOXL1, COL14A1, P3H1, MMP14
Column: 41598_2022_Article_26717.nxml--Gene_symbol
Caption: six CHF dogs. RNA-seq analysis was performed using ELAND_RNA in CASAVA software and the CanFum3.**1**  List of collagen-related DEGs between the LVs of CHF and normal dogsADAM15ADAMTS14ADAMTS2BMP4COL14A1COL15A1COL16A1COL1A1COL1A2COL3A1COL4A1COL4A2COL5A1COL5A2COL5A3COL6A1COL6A3COL8A1COL9A2CREB3L1CTSKCYGBDPTERRFI1FAPFMODFURINID1IL6LOXL1LOXL2MFAP4MMP14MMP2MMP23BMMP28MRC2P3H1P3H2P3H4P4HA2PDGFRBPLOD1PLOD3RCN3SERPINH1TGFB1TGFB2TNS2TNXBUCNVIM

Paper: PMC9800379
